Paper: PMC5564739
Source: Rummagene, which extracts columns of genes from supplementary tables. Genes are given as human symbols even where the study used another organism, and not in the table's order.

Column: oncotarget-08-48948.nxml--Gene
Caption: module were taken as candidate hub genes for metastasis risk in the module (Table **1**)  Hub genes in the module related with metastasis riskp.WeightedABATAGXTALDH6A1CYP4A11DAOEHHADHABCA6AGXT2L1ALDH2ALDH5A1ALDOBAPOC4CATCES2CYB5ADCXRDHRS1EPHX2F13BFMO4GLYATGYS2HAGHHGDHRSP12HSD17B6PCK2PXMP2RGNSEC14L2SERPINC1SLC10A1SLC27A5SULT2A1
Genes (34): ABAT, ABCA6, AGXT, ALDH2, ALDH5A1, ALDH6A1, ALDOB, APOC4, CAT, CES2, CYB5A, CYP4A11, DAO, DCXR, DHRS1, EHHADH, EPHX2, ETNPPL, F13B, FMO4, GLYAT, GYS2, HAGH, HGD, HSD17B6, PCK2, PXMP2, RGN, RIDA, SEC14L2, SERPINC1, SLC10A1, SLC27A5, SULT2A1
